Paper: PMC11574245
Gene lists read by software from the paper's tables and supplementary files (Rummagene). Names were converted to human gene symbols, whatever the organism studied; row order is not kept.

Column: 44318_2024_Article_260.nxml-Table_2-Gene
Genes (14): C1QA, C1QB, C1QC, CDX2, CFH, CGA, GAPDH, HTRA4, IL17A, IL1A, IL25, KRT7, POU5F1, PSG4
